Source: Rummagene, which extracts columns of genes from supplementary tables. Genes are given as human symbols even where the study used another organism, and not in the table's order.

Genes (15): CCL13 CCL2 CCL5 CRP CXCL11 ICAM1 ICAM3 IGFBP1 IL6 IL6R MMP9 MPO TNFRSF1A TNFRSF1B VEGFA
Column: v1.xml-Table_3-Unnamed_0

Paper: PMC3582030
